Paper: PMC10353998 (part 12 of 25)
Gene lists read by software from the paper's tables and supplementary files (Rummagene). Names were converted to human gene symbols, whatever the organism studied; row order is not kept.

Column: 41467_2023_39965_MOESM7_ESM.xlsx-WTvsR634Q_A5SS-_These_data_are_generated_using_rMATS_turbo_31_package_v4_1_1_with_default_statistics_and_column_naming_
Caption: to RBM20-WT iPSC-CMs, we employed rMATS33. We observed fewer differential splicing events in P633L-nuc (23**4**)  Supplementary Data 4
Genes (2135): EIF3L, HEXD, FBXL19, C5orf22, ZNF148, XRRA1, ZSCAN5A, ZNF674, IFI27L1, HECTD1, HPS1, SIRPA, U2AF2, USB1, WIPF2, GMPPB, LMO3, UMPS, ODF2, FAM184A, PCBP4, CFAP410, TSFM, FBXW5, CLCN2, OBSCN, PLK4, ATP5MF, IL17RC, FTSJ3, ADAR, INPP5F, PARP1, ACAD9, TRIM3, PEX5, MTRR, CDC42SE1, FNTA, TM2D3, RPL28, CAMK2D, USF1, ATXN2L, DDX41, WDR46, CDK18, KDM6A, NGLY1, CA14, SUV39H2, EEF1AKMT2, ST3GAL4, GADD45B, FHIP1B, TMBIM6, ZMYM3, ZNF527, FLACC1, TIMM50, TINAGL1, NDUFS1, NIN, RPUSD3, PCDH18, SLC41A3, PUS7, SIGMAR1, FASTKD2, SSH3, RPAIN, ERCC3, SSX2IP, SKP2, PSMA7, ZNF827, ATG16L1, ATR, THOC5, CLSTN1, FAT1, MLF1, SYNCRIP, SMUG1, KHDRBS1, TSPAN4, ZNF696, NFIB, SH3BP1, STX16, FZR1, PLCE1, CHIC2, INTS1, SURF2, SYMPK, LRRC28, TRERF1, HDHD2, MAPK8IP3, NTAQ1, ASAH1, NPHP1, OTUD5, GNL3, TLE3, SNX15, PTCD2, DLGAP4, CNTROB, MDM2, PPP2R2D, TCF25, IFI35, GOLGB1, RBMS1, FAAP100, STARD3, VEGFA, SCN8A, GPAA1, MATCAP1, TTLL3, MRPS11, TGFBI, SOX5, ACTR1B, CCDC57, MDK, MPP7, C6orf136, RSL24D1, RAD52, ENSA, RDH11, UNKL, ZNF664, SEC61A1, PPP1R12A, MYCBP2, SMPD1, PTPRZ1, OCIAD1, SLU7, ARIH2, ZNF302, AURKA, HEMK1, MRTFA, TRPT1, FAM114A2, SF3B2, DPH2, TNS2, CABIN1, GYG1, PQBP1, SPG7, NOL8, HMCN1, MYO9A, BPTF, SEMA3B, XPNPEP1, ARID4A, SETD5, DHX29, PPP2R2A, SH3BP2, TTLL4, NR3C2, SLTM, B4GALT4, LCA5, ZFC3H1, NOLC1, MAPK12, NMRAL1, ABHD11, IL4I1, OGFOD3, HTR7, ERBIN, NAA38, USP7, ARL6IP4, MALT1, DENND4A, B3GALNT1, WNK1, PASK, RAB15, CELF2, PAXIP1, PCNX4, ARFIP2, MAP3K13, SAE1, PLSCR5, DDX46, PANK2, SFSWAP, NPLOC4, CLDND1, TSPAN17, RBM5, AHCYL1, LCMT1, FXR2, SYTL3, EIF4B, MBD1, PPARGC1A, AKR1B1, SLC25A1, CDS2, HAUS1, MAP3K4, ADAMTS19, PRMT7, UBR3, CDK5RAP3, STK25, ATP5PO, GCNT2, PARP10, FAM47E, CNBP, KRTCAP2, CHID1, DNMT1, CSTF1, DENND4B, ADAM17, NME3, SKP1, KLHDC4, CUL4A, COXFA4L2, ELMOD3, AMHR2, CLPX, ZNF418, TMEM177, IP6K2, AP5S1, NOSIP, RPUSD1, ABCC6, ADAM32, GTPBP3, DMPK, POMGNT1, HSD11B1L, BLTP1, POLR2E, TP53BP1, CHRNA10, GGCX, RAP1B, CFL2, TBCD, CLDN12, SSBP1, WDR4, TNNI1, CLMN, SEMA4G, CGRRF1, GIT2, RNF13, PCMTD1, ANAPC4, TMX1, ZNF559-ZNF177, DDB2, ZNF280D, NPRL2, SLC7A7, PHF1, CLPTM1, HLA-A, SAAL1, WDR90, CLIP4, IMPA2, GADD45A, TTC14, RMND1, TRO, ZNF839, HMGN3, NF2, BIRC6, PTMA, NDUFAF7, ATG4D, SYVN1, RNF187, KIAA0586, ABCD4, NUCB1, GPR108, MICALL2, COL2A1, GARNL3, CNOT8, DDX47, FIGNL1, PHYHD1, ADAM9, PNPLA8, DBNL, ANK3, HSPB7, KDM5B, ZFAND1, PON2, TRPM4, POPDC2, BRWD3, RSKR, ATG2A, AP1G1, FLNB, NDRG4, RPS20, CD46, INSIG2, POMT2, SNRPN, LINS1, ZNF7, ZNF276, UBE2I, ERC1, TRAFD1, PPIA, IRF3, ATP7A, IL32, CYB561D2, ANKHD1, HMGN2, RBM3, MACROH2A2, TFG, NSUN4, WIPI2, MDP1, VEZT, CAMK2G, SEC11C, MRPL24, DTYMK, YJU2B, TBP, POMT1, PIGG, EPS15L1, MRPL38, MTARC1, GNL3L, RABGGTA, BKGD, ZNF528, TWNK, SLC5A9, ATRIP, BCLAF3, DIS3L2, CTBP1, MADD, NUDT12, TOP3B, ARHGAP22, TMTC4, VARS1, MIER1, LIG1, CLK4, AGL, POLD3, LCORL, NFE2L2, COPS6, NEDD8, ADH5, MGLL, EZH1, MTRF1L, ANXA5, SLC44A3, OSBPL1A, TMEM94, ENPP2, NME7, HSPA9, DNAJC16, NCKAP1, TMED7, POLG2, CENPT, CMTR1, ANAPC11, PSMC6, SPECC1, POLR2F, SLC39A13, AFAP1L2, COPS7A, BABAM1, CIRBP, CCDC88A, KRAS, CALD1, DGCR8, PGAP2, GPRASP1, INTS8, SACM1L, CPS1, CIBAR1, PCK2, SESTD1, MFN2, UBE2J2, DDX55, SMARCD3, ARMH3, COPB1, EMP3, AFTPH, USP37, ZNF382, RPS3A, PHF5A, SORBS2, MRTFB, PSMD6, RHOT2, ATP2C1, EIF4A1, DHDDS, ZNF232, ZZEF1, NELFCD, PARN, CIZ1, ZFPL1, GDNF, C19orf47, CIT, SMC4, METTL14, TFRC, LIN54, CDK10, RIT1, DLG1, JPT1, SLC25A35, ARHGAP19, TXNDC9, BCAS3, SMARCA4, NRM, SEC14L1, SLC22A17, LRRC49, SCARB2, EPB41L2, TRMT9B, UNC45B, UBE3B, NPEPPS, THAP9, RINL, NFATC4, NOL3, LIAS, MRPL43, TPCN1, ENO3, IQCC, SORBS1, DCDC1, GATD1, ZNF638, PBK, ADAM12, PIMREG, SRSF5, MCTS1, DVL2, DIMT1, DPH1, FOXN3, HADHA, CLEC2D, TP53I3, EZH2, CALM2, PRKG2, PRKCSH, MAPK3, TATDN1, RCHY1, FASTK, KLC1, FRMD6, POPDC3, DPP4, LGMN, AKAP9, SNX14, MB, USP32, GGA2, TPM1, EIF2B5, AKR1E2, POLE, ING5, BEND7, ATAD2B, TIA1, AKAP8L, CPSF3, UFM1, PRP4K, POLM, TTC19, NECAP2, CAPN2, PRKAG1, ZNF641, TECPR1, PCNT, YDJC, TMF1, CHD8, MICALL1, BIVM, ASPSCR1, CACNB4, EEF1A1, INTS11, AACS, RAD51AP1, MPI, CARM1, MCMBP, SPIDR, BRAF, METTL26, IQCJ-SCHIP1, KRABD3, DPM1, PLAU, HSD17B7, KIFBP, FAM227A, NXPE3, TACC2, FAM81A, WT1, TRIM24, ALS2CL, GEMIN8, SGCA, HAGHL, ALDH3A2, LETMD1, NCDN, VRK3, HTRA2, PCNX1, DAPK2, TADA2A, WTAP, GTF3C1, SNX17, BBS2, GORASP2, FAM219A, PDXDC1, TOMM5, ZBED11, UXS1, RPS19, IFT80, GUK1, ERAL1, NR1H4, BGN, CTIF, ABHD17A, BACC1, IRF2, IWS1, IRF2BP2, PCMT1, ZNF761, FLOT1, LGALS3BP, RALYL, SMARCC2, FBXO44, RCC1, GPR107, ARHGEF9, FBXO9, TNNI3, PBX4, SEC23B, SSR2, SETD2, PAQR6, BAIAP2, LMF1, THAP5, HNRNPA2B1, STK40, UBE4A, SPATA20, SREBF1, SSR3, ADCY7, MINK1, LDB1, ZNF598, MKS1, IRAK4, RPSA, FBL, EIF4G2, SEPTIN2, ADGRL2, CCDC159, KREMEN1, SLC26A6, XBP1, ZNF707, ABCA5, U2AF1L4, RPL10A, NDRG2, PLEKHB2, G3BP1, JTB, AIFM1, PCYT1A, STARD5, BACE2, RBIS, LARS1, PSME1, KIF22, PIN1, RINT1, AGER, ZMYM2, HGS, MYL7, CLN3, OBSL1, CERS5, PLPBP, FKTN, INTS14, EEF1D, TSC1, SUN2, PLCD1, ACTL6A, SAMD4A, CPT1C, NDUFS8, GALE, LRCH3, RABGAP1, TDP1, HSD17B4, SCAPER, MYL6B, HOOK2, DYNC1H1, CTSA, PI4KA, MYL6, TPP2, DDX5, PRRC2C, EIF1AD, FASTKD4, RMND5B, SCRIB, POLG, TEAD2, NCK1, DCAF11, RPLP0, KANK2, NKAPD1, SGTA, ATP6AP1, EXOSC1, SNRPA, NHEJ1, ZNF195, SASH1, ULK3, TRMT1, OSGEP, RBCK1, COMMD6, MTMR11, NFAT5, MED12, CD151, RPS8, STK38L, DDX56, NCBP3, STARD4, MRPL55, CLEC16A, ACTR6, YBX3, PTCH1, NDUFA13, DCTN2, HADH, PIGA, ZNF66, RASA4B, RPL17, ADGRB2, DGKZ, ARHGAP26, RCN1, TLE1, NRP1, PDE4DIP, RPS16, PFKM, SELENOF, TBCE, CDAN1, NNT, RSRC1, PLK3, DNAJC17, ATP13A2, RNF38, ARFGAP2, ITIH4, PLOD3, PTBP3, CPT2, CSNK2B, SELENOW, ASIC1, PAXBP1, SPATA18, ZCRB1, NIPAL1, UTY, RNASET2, KALRN, CEP63, MRPL11, FAM111A, C18orf54, BOC, TRIM45, STAT2, NMD3, DNASE1, PPIF, GET1, SCFD1, CNOT12, PPIH, TNRC6C, TVP23C, MYL3, FANCA, HSPB1, LRRCC1, PIDD1, POR, RPL35A, HNRNPA3, COMMD4, BEAN1, WBP1, TDRKH, KNSTRN, LAS1L, CHCHD7, ATP8B3, DLG2, USP8, SH3YL1, DNAJC7, PDGFRB, ISYNA1, SUMO3, TRPM3, FAM91A1, AAAS, COG4, AIRIM, MLH1, ADARB1, ZNF649, ZNF30, SLC25A3, KLHL24, ALMS1, WDR73, CHMP4A, DDX51, ILKAP, PYROXD2, AURKB, NETO2, PRKRA, TCF7, DLST, MAPKAPK5, ZNF384, TFDP1, PSMC3, TANGO2, PRKD2, LMLN, ZSWIM8, CEP78, GTF2H2C, NUB1, AGBL5, MIA2, U2SURP, NOP16, KIAA1191, CIAPIN1, HAUS5, EYA4, OTULIN, ZNF610, PHKG2, KIF2A, SLC36A4, KLHDC8B, CSNK1G2, TRAF4, DOC2A, ZNF821, CLCC1, TTF2, TRIM16, PABPC1, NT5M, TMEM9, EFCAB13, ADAMTS6, DRP2, AGPAT1, ATP5F1A, IDUA, IKZF2, SUN1, PCM1, PCDH7, MAEA, CCDC7, HECTD3, GDAP1, ZC3H11A, TTC8, CLTCL1, CTSH, SNX25, ABTB1, IMPDH2, THRB, SEMA4B, PLEC, KPNA2, NME6, CFAP251, PARL, NEBL, ASH1L, CWC25, PAFAH1B1, ZNF596, MCM4, HDAC6, TMEM106C, HNRNPC, PPP4R3A, UBE2T, OSBPL3, PSMD11, HDAC9, DDX1, ADD1, NUP42, ZSCAN26, NRP2, HEY1, TRAPPC6A, RAB34, P4HA2, UBR5, CORO7, ACTB, E2F8, CSAD, TRAPPC14, PARP9, CARS1, COX7C, TM6SF1, PIGT, BSCL2, CEP95, ZFP30, IRF9, MGA, ACO1, HMGN1, RPL7A, AASS, PMPCB, ITGB1, ZNF160, CPNE1, TRPM7, FGFR2, TACC1, QTRT2, MYH7B, IGF2BP2, BCR, HSF2BP, THUMPD2, PEX1, SMCO1, SDR39U1, PHGDH, PDLIM2, MTIF2, PHACTR4, GTF2A1L, RABL2B, FUZ, KPNA6, RAB3IP, SNF8, MTHFD2, DMKN, HTT, ZIK1, BDH2, TMEM175, SMARCA2, COPB2, HEATR6, MARK2, GRHPR, ZNF592, IFT56, TMEM170A, STAT6, TM7SF2, MRPL21, IFTAP, NRXN1, SS18, CCDC14, NME4, SKIL, HPS4, MTHFSD, ATXN2, RACK1, ADCY9, EOGT, MVD, DEPDC5, DMAP1, HSF1, TMUB2, HUS1, PPFIA1, DST, LMNA, NDRG1, COMMD10, CDC25C, PMS1, NUDT16L1, PRRT2, MOCS2, ZMYND8, FOCAD, BRPF1, CCDC82, DHFR2, RPL21, NPM1, ZNF544, CD81, ITPA, ABCB8, COQ6, MTO1, IL1R1, FPGS, EOLA2, CSPP1, FANCL, MUTYH, AMPD2, TMEM245, IGHMBP2, ELAC2, TSLIG1, CBFB, CPEB2, MIB2, CXXC1, CENPC, ZNF37A, CHD2, TAX1BP1, ALDH7A1, DHPS, LZTR1, VAMP7, MINDY2, ANAPC5, GSTZ1, TCF7L2, POLR2J3, TMEM68, NT5C2, RBM10, PTK7, RALGAPA1, NAT9, NTHL1, ABR, DNAH14, ZNF410, HSD3B7, C2orf92, RNF123, NBPF3, SLIRP, EMC1, GPI, RAPGEF2, NOAZFP, CEP295, NR1H2, GARS1, NKIRAS2, INTS6L, RSRC2, H2AZ1, IMMT, TXNDC17, CEMIP, EOLA1, ZNF101, FGFR1, FECH, ING4, MYO1F, CASK, CDK5RAP2, RPL13A, SRSF11, PPT1, ZHX3, PTPN13, LRSAM1, IVD, GORASP1, ZNF552, CHD3, ZSCAN25, TLN2, SPTAN1, ECI1, ZNF35, OGFOD2, TYW5, SIPA1L2, ADISSP, PPFIBP1, NVL, MEF2C, POLR1B, CIC, CACNA1G, PARP2, EFCAB14, TEX9, P4HTM, DAPK1, CEP41, MXI1, RHOC, FGFR4, UBAP2L, CLCN5, KAT6A, PNCK, EHMT2, SPACA6, LCOR, MAPRE3, ZNF692, PLD3, RWDD2B, PELP1, ITGB1BP1, ZNF621, CCNG1, ARMCX4, SIRT5, SPATA6, CELF3, ELP6, NT5C3B, RPP21, MLX, MYRF, GMPR2, PUM1, MAP3K3, ATP11B, DPAGT1, GPRASP3, CAPN3, OPA1, PRMT5, IDH3A, DNAJC27, PTOV1, STRN4, SLC52A2, MPRIP, VCPKMT, CCDC120, CYB5R5, DEDD, SERHL2, FIBP, HYOU1, ZNF185, YPEL5, RAP1GDS1, SLC25A19, METTL4, USP54, PVR, AP4M1, ALG1, WDR47, APLF, IFT172, CNOT6, THOC2, RAI14, HYI, CUL2, ZNF493, NDUFV2, PLXNB2, UBE3A, MBD5, TESC, EIF3I, EXD3, STK36, ERCC8, BLVRB, INO80B, TRPV4, TBC1D8, KMT2D, VCF2, UBQLN1, SHPRH, ATG4C, SLC39A11, SPEG, GMIP, GANAB, PSMD4, ZNF398, ETS2, FOXP1, DECR2, CREB3L4, UFD1, MAP7D1, PFDN5, IL6ST, ADNP2, ALKBH6, UQCRH, CORO6, DLG4, CES2, WBP2, OSBPL5, CARD19, NT5C, L3MBTL1, WDR3, SNAPC5, SH3RF2, NUCLEOLIN, ZNF711, TUBGCP6, KMT2C, ACSF2, MAP4K4, ITPRID2, RABL2A, GBF1, CSPG5, GSK3A, FIP1L1, FKBP10, MYO6, ELMO2, SF1, HM13, NOB1, DNAJB1, STRADA, ZC3HAV1, PDZD4, PPP2R3C, TRH, SLC29A3, CTSF, ZGPAT, PAN2, MST1, PLCB2, MTX1, ITGA5, TMEM33, MORN2, IQCB1, ABRAXAS1, FAM185A, MBD4, TSTD2, SELENBP1, STK16, SLC67A2, SH3D19, MTCH1, PYROXD1, RABGAP1L, AKTIP, SRSF1, LSS, DHRS12, LONP1, MTERF1, RGS9, TRAPPC4, TRIM6, SMTN, NAB1, ROBO1, MRPS2, DNAH11, OPN3, BCO2, ZMYM5, PHB2, HNRNPH3, RABGGTB, ERICH1, HNRNPH1, AMZ2, DOCK7, TSPAN32, EIF3G, SMARCB1, FTCD, PRPF40A, ROCK2, DGKA, AFG2B, CENPN, WASHC4, PARP6, FBXO3, NDUFB8, LCLAT1, R3HDM1, NARF, HP1BP3, HPS3, STARD10, RPL3, SPINT1, RPS12, SH2B1, CACTIN, VAMP4, MAGI2, ZNF484, ANKRD42, TMIGD2, ELF3, CEP104, CCDC191, GALT, TCF4, PCID2, ZKSCAN8, LRBA, MDH2, BANP, SNX11, CTDSP2, ZNF135, EEF1B2, CLCN6, ADAM19, ZNF695, CCNDBP1, ZFP90, NAA60, SRSF7, TAFAZZIN, USP4, BCAP31, ATP5MG, DET1, BBX, NUBP2, RAB5IF, INPP4A, PCSK6, MAD2L2, SLC7A6, GOSR1, UBE2D4, PTK2, EEF2K, MPP2, CCDC78, DCC, PIGV, TCF3, PARP14, SRP54, EPB41L4A, RAD51C, PTPRU, PILRB, CDC42SE2, FDPS, ABCG1, UTP4, WDR18, VPS8, HDAC7, SS18L1, NAP1L1, PLAGL1, PARPBP, CCN1, SAFB2, SDAD1, CDV3, SOX6, CCDC66, NACA, DNM1, YY1AP1, SLC25A14, DMAC2L, BECN1, AUTS2, SALL4, CENPK, ETF1, HIPK1, NFATC1, DDX19A, SCAMP3, MYO19, AARS1, COPG1, NADSYN1, RPS6KA4, CPEB3, COQ8B, RFX5, EIF2D, PDXK, SUCLG1, C12orf43, ZNF740, BTN2A2, CTNND1, PIN4, KDM5D, DCUN1D4, CYTH2, CCNB1IP1, TOM1, GLA, AKT2, UGGT1, HSCB, INTS10, RSRP1, GNB3, AEBP1, VPS28, GOSR2, RRAS2, TGFBR3, SYNPO2, ALG9, VCL, SETDB1, NEK3, EPB41, RNF144A, RALGDS, RNF31, SAMD11, PHC3, UROD, TOM1L1, DBF4, ERBB2, ARIH1, VPS50, RPUSD4, USP5, EPSTI1, BLOC1S6, WDR19, PCYT2, TRMT10B, CUTA, GEMIN2, MIGA2, IFT22, NAGK, AFF2, LNPK, WDR83, ITGA3, LMBR1L, SRRT, AADAT, CERT1, MUS81, HECTD4, AQR, FBRSL1, PEX19, NCOR1, KIZ, WWC1, ZFAND2B, THBS3, ADAMTSL5, ENTPD5, APTX, NELFE, INPP5J, ATOSA, MYO18A, SLC2A4, NR3C1, SCRN2, SLC38A9, POP5, MAP3K9, STK11IP, CERS2, VPS52, ITCH, WDR74, ANGPT1, AHDC1, KHSRP, NBPF9, EXOG, FAXDC2, TTC31, SLC11A2, ACO2, TMEM230, RPS6KB2, MARS1, SLC9A6, SDHC, APEH, BRF1, CCNT2, N4BP2L2, ZNF652, IBTK, OGFOD1, RNF170, ECT2, CTNNB1, TOP6BL, HPS5, SYTL2, ACHE, THOC6, COA1, GNPDA1, GNAS, SVIL, PML, PRPSAP2, PTBP2, UBE2V1, FAHD2A, PLPPR2, ATG9A, IDH3B, FAABTP, TAMALIN, NEIL2, ZCCHC17, DAG1, ZDHHC4, IFT81, ZC3H14, SLAIN1, EHMT1, TBCB, CARD8, PDCD6, DAB1, GOLGA4, TIRAP, DGLUCY, KCNAB2, NAA16, FBXL2, DAP3, GABPB1, GLOD4, MTA3, NIT2, IPO4, ALG13, NDUFA10, TCEAL1, RPL15, COP1, TLE2, SGCE, RREB1, ARHGDIA, UBE2N, HAUS4, SERF2, SLC12A7, OSGEPL1, CRELD1, RNF146, MOV10, RB1CC1, DHCR7, RPS24, TRMT11, APEX1, ASAP3, KCTD18, EXOSC2, DEF8, NABP1, MICAL2, ACTG2, HDLBP, POFUT2, COPS3, SMARCA1, TAF1D, TNNT1, DPP3, TUBGCP4, BZW2, GPSM2, KAT2A, SMG9, HNRNPA1, PPP1R9A, LTBP1, GSTK1, ROGDI, GPRC5C, ADAM11, EFTUD2, CLIP2, GAPVD1, KIF21A, PTGES3, ARHGEF40, ITFG2, PPP6R3, EIF3F, PIH1D1, FXYD5, SP100, BRCA1, ERMAP, COX4I1, PLXNB3, CEP170, REPS1, DUS4L-BCAP29, RAD9A, PKD1, HMBS, LARP1, TRMT2B, KIFC3, IKBKB, ZBTB35, RNF25, TMEM208, EPC1, MYO15B, FKBP5, SNRNP70, COX7A2, RANBP3, ALG6, PSMD1, ISY1, DBNDD2, ZNF415, TNNT2, EIF3E, CCNQ, DDX3X, CTSL, SSBP4, CDKN1C, USP9X, CDK16, ANKRD12, CIAO3, RBMS2, NPC2, TMEM169, CNOT4, ZNF180, RBBP5, ELP4, FERMT1, APBA2, EFR3A, PABPC4, LRP1, FBXO38, PNPLA6, TASP1, INPP5K, BAX, SLC6A9, ACOX1, GAA, MYD88, CLK3, ALDH16A1, DCTD, FKBP1B, SLC50A1, EML2, APLP2, CDIP1, G3BP2, RPS3, PITRM1, TCTN1, PSMC3IP, RNF220, MED15, DISC1, VPS29, BZW1, QARS1, ZNF383, PNISR, TMEM126A, CLTC, NDUFS3, EWSR1, ACAA2, PLSCR3, ENTPD4, CES4A, EIF3K, MORC2, ARHGAP11A, IMP4, POLD1, PHF12, CHMP1A, PTPN4, KAT6B, NSD3, UPP1, FARSA, ANXA4, ZFAND4, PSEN1, AQP3, BRSK1, SUOX, NUCB2, ELP1, WDR91, MSH5, FAM149B1, PACS2, TCIRG1, MGAT4B, FPGT, ZCWPW1, SMPD4, NDUFV1, SUMF2, CENPX, RDH13, ESPL1, GPR162, TM2D2, AP3S2, FAR1, INPP5B, SYNE1, TLL1, POLR3H, MTF2, PHRF1, ADPRM, MTMR2, SIRAL1, PHB1, TOX4, WWC2, BIRC5, CLN8, CBX1, ADGRV1, NEURL4, BRD8, CCDC136, TMEM218, ASCC2, CACNA1C, RAB17, ST6GALNAC6, GTF3C4, AKR1A1, TMEM161B, PHLDB1, NTMT1, SYNE2, UNC45A, POLR1C, FAM219B, PKM, SLC35A2, PARD3, TAF15, SIKE1, TTLL1, DNHD1, PRPS2, EMC4, ATP7B, MAP3K12, MFAP4, PRDX1, EGFLAM, BCL2L11, IREB2, CDK11A, PTGS1, POLI, INTS2, TRRAP, TPRKB, PLEKHH2, UPF1, RPL19, SLC12A4, CAST, MATR3, PFKP, PAK4, HNRNPU, GSDMB, RPS25, USP48, FAM171A2, HDAC10, CARF, TAF6, ZWINT, ITSN1, DENND4C, CDC37, MYO7A, PSMD9, NAE1, NDUFAF6, ZNF283, TGFB1, CBLB, CPSF7, WHR1, NCAPG, PTK2B, AMDHD2, RMP64, ST3GAL3, ADSL, MAPK10, METTL23, POLR2G, CLASRP, MAU2, GABBR1, STX10, TRIP12, MFSD11, SND1, SYNGR1, SLC37A4, PRMT1, FXYD6, ENTR1, CASP3, RPL7L1, CUL7, TANC2, CEP120, DPP7, RAD21, RNF185, ALDOA, BRWD1, KRABD4, CEP164, KMT2A, ACSF3, FBLIM1, MKNK1, TOP3A, PRKAR1A, LDB2, SH3TC2, CYB561A3, PSTPIP1, SMARCE1, COBLL1, OSBPL9, REX1BD, LRRC75B, HELZ, NEK11, BUD23, CHD9, MED22, FANCI, TSN, RIOK3, SF3B1, AFF3, UBE2H, GLTP, PLD2, POP4, KIAA0319L, CHD1L, RPL41, SEC14L2, DPY30, APAF1, PLXNB1, FLOT2, HMGA1, MCOLN3, ITPR1, NUDT4, COL27A1, ARMCX2, DNAJC19, ZNF3, ECHDC1, ZDHHC14, CNOT6L, TRIM2, NLN, ZNF229, SLC4A7, RPL30, HUWE1, MOSPD1, DAB2, BCS1L, NIT1, FDXR, CCHCR1, RPS2, CACNA1D, DMAC2, GGA1, RPS15A, NOP56, DNAJC11, PCGF2, CUL4B, SMARCD2, ADGRA3, EIF4G1, NDUFB10, MEN1, FLNA, TTC21A, EXOSC10, NUP98, LYN, TAF1, EML6, PLEKHH3, NPIPB5, KTN1, PPP4C, SIDT2, ANXA2, DUSP22, FBXL12, ATXN3, ADAMTS10, MERTK, RFC5, ZNF266, ANKMY2, POLL, SPAG16, PLRG1, RAD54L, STUB1, WIPI1, SIRT6, CDK20, NONO, RFNG, CLINT1, FCF1, DUS1L, LIG3, LARP7, CILK1, ZNF791, OS9, NEK9, MSANTD2, MAN1B1, AREL1, GON4L, CEP131, AOC2, FADS3, ATF7, MCM8, PAIP1, NTAN1, NPL, PHC1, PHC2, SLX9, YAP1, MID1, SEC31A, LAMA4, EXOC3, CNOT1, CLN6, MLF2, IFT140, TEK, MRNIP, TARBP2, PEA15, ZNF235, ALG11, MSTO1, NDUFA5, GART, POGLUT1, SPATA7, ADAMTS18, SLC5A12, HSD17B12, UNC5D, MITF, NFKBIL1, PHOSPHO2, LTBP2, PPIE, USP21, ANAPC15, SLC25A22, PROSER3, RRM1, NAA10, CD82, MAN2A2, TSC2, TXNRD1, NUMA1, CTSD, KBTBD2, UBN1, CASP8, HMG20A, AFDN, HEXA, FAN1, LPIN3, ARMC10, WDR45, MRPL52, COMMD2, DALRD3, EPB41L3, CS, PECR, CYREN, CENATAC, KLHL17, STAT3, C12orf57, ANKZF1, NDUFS2, ZDBF2, XPO1, RPE, DENND2C, PLIN3, RNF214, GCDH, CNN2, WDR26, TSEN15, ATP6AP2, TRPC4, DVL1, ZNF33A, PSMA4, NCKIPSD, APRT, METTL8, AP1G2, NEDD1, YWHAE, PLPP5, CHD4, TRAPPC6B, SEPTIN10, MGME1, SHKBP1, RRBP1, RTN2, WDR35, MMS19, GAPDH, RNF126, CCNL1, COL16A1, LAMTOR4, ZNF561, UBR1, AGK, NLE1, TMEM134, BCL7A, SRRM1, KDM5C, ZNF341, SLC35A3, MYL4, SMG7, BCL9, PACRGL, XPO5, TTC3, BTAF1, PDPN, NBPF26, BCAR1, FAM193A, GCFC2, SHMT2, PIGN, DRG2, ALDH18A1, TSEN34, GOLGA3
